Paper: PMC8503632
Source: Rummagene, which extracts columns of genes from supplementary tables. Genes are given as human symbols even where the study used another organism, and not in the table's order.

Column: mmc2.xlsx-Blatt1-Name
Caption: Supplemental Table S1
Genes (593): GK, RARS2, SQOR, AMACR, PPL, ACACB, TIMM13, ACOT2, MCUR1, GCAT, ACOT9, TOMM20, COA3, SARS2, TRMT5, TGM2, MRPS25, NDUFS2, ACAA2, MPC2, MRPS6, MRPS21, DDAH2, PDHX, DECR1, AIFM2, ADPRS, HAX1, YARS2, AGMAT, GLOD4, GCDH, SFXN4, HIBADH, SLC25A15, SLC27A3, COQ6, ECHDC1, TIMM44, REXO2, ATP5PO, SLC25A10, PPOX, MRPL41, EXOG, MRPS12, MRPL20, MRPL45, CPOX, DAP3, PDHB, ALDH2, ELAC2, MRPL1, TUFM, L2HGDH, DLD, GLUD2, SLC25A24, MCUB, RPUSD4, SLC35F6, CYB5B, DNAJC19, PARK7, UQCRQ, DHTKD1, TRUB2, DNAJC11, NDUFS1, MRPS26, FAM162A, NADK2, NDUFA5, PRDX5, COX6C, SUCLA2, KARS1, RMDN3, MFN2, MTX1, NDUFB4, SLC25A22, ACSF3, SLC25A13, HARS2, COQ9, MRPS17, MTRES1, MPST, MRPS31, MRPL50, FAHD1, FOXRED1, AK2, GLUD1, NDUFAF2, STING1, NME1, FUNDC2, TIMM23, CPT1A, TFAM, VAT1, FKBP4, MTERF3, NDUFA7, AKAP1, MRPL48, PUS1, TWNK, ACSL4, HTRA2, ARMCX3, MRRF, PCCB, CYCS, MRPL21, TMEM126B, NIPSNAP2, PTCD1, BCKDK, BCL2L13, GRPEL2, YWHAH, MRPL24, ABCE1, MRM2, CMC1, ABCB7, TOMM22, FXN, TMLHE, RPUSD3, RAB32, NDUFB8, CDK5RAP1, FDX2, SOD2, VARS2, PITRM1, SCP2, DHX29, UQCC1, DHODH, COQ7, NOA1, ALDH6A1, HIP1R, LIG3, SFXN3, PDP1, NDUFS4, UQCRH, GCSH, ATPAF1, MRPL16, LETM1, ACSL3, NDUFS5, HSCB, MRPS11, ATP5PB, ECSIT, PLSCR3, SLC25A5, DNAJC30, MICU1, MTCH1, SLC44A1, MTPAP, MCAT, VDAC2, ETFB, MTG1, SSBP1, TARS2, ATP5MG, CLYBL, MRPL40, MRPS5, NDUFB3, TXNRD2, DNAJA3, POLRMT, RAB11FIP5, MRPL19, MRPL37, DNAJA1, TMEM70, CLIC1, BRI3BP, ATAD3B, MARS2, PTCD2, BCL2L1, PMPCB, GRSF1, EMC8, DHFR, GOT2, MRPL42, DLST, HSPE1, XPNPEP3, HSDL1, TIMM22, RNF5, MRPS30, DUT, CHCHD3, EFHD1, IDH3A, MRPS18A, ATP2A1, CYB5R1, MTX2, HIBCH, TIMMDC1, MARCHF5, MRPL4, PDE12, CHCHD1, MRM3, COXFA4, MRPS23, AARS2, SUCLG2, PTRH2, ABHD6, GATB, NDUFA8, FASTKD3, NUDT19, NRDC, NUBPL, OXSM, JTB, LONP1, FECH, TOMM40, MAIP1, C1QBP, COQ3, ACAD9, COA7, TACO1, SLC25A19, MAOA, MTARC1, MRPL13, NARS2, NDUFB9, TIMM23B, MRPL2, PNPLA4, CYC1, ATP5ME, SAMM50, PDK3, COX15, ISCU, OAT, MALSU1, ATP5MK, DEGS1, AUH, MCU, TSFM, NDUFB6, PHB1, MFN1, ME3, NDUFB10, MRPL44, RTN4IP1, PYCR1, TYMS, POLDIP2, POLG, DDX3X, COX5B, CHCHD2, ACADSB, MICU2, MRPL30, UQCRC1, LACTB2, THEM4, NFU1, MRPS27, TFB1M, GPD2, NDUFAF4, MRPL9, COASY, FIS1, DLAT, MRPS16, SLC25A40, MRPS35, STOML2, ASS1, LRPPRC, VDAC3, SGK1, ECHDC3, AFG3L2, MRM1, MRPL27, MTFR1, SCO2, HADHA, SYNJ2BP, COA6, PYCR2, MRPL58, HADH, OGDHL, YME1L1, TEFM, ECHS1, MRPS33, MRPL15, NDUFA12, MRPS22, RDH13, APEX1, HINT2, TAMM41, NUDT9, MRPL54, IVD, DIABLO, NDUFAF7, ACAD10, HAGH, FLVCR1, IDH1, TMEM126A, CISD1, GHITM, AGK, NDUFAF1, NDUFA9, NDUFS3, ECH1, CAT, ETHE1, SCO1, OSGEPL1, GRPEL1, CISD3, PDHA1, RHOT1, NDUFS7, ETFA, SFXN1, MRPS18B, CLPB, UQCRHL, SHMT2, ACSF2, ACSL1, FKBP8, KANK2, OGDH, MTCH2, TRMU, MTRF1, MRPS2, ABHD11, DARS2, ABCB6, MRPL38, LARS2, MTO1, MCCC1, TIMM29, CLPP, KGD4, MTFMT, RPS3, UQCC2, MRPL3, COQ5, NSUN4, ALDH18A1, UQCRB, MMAB, FH, SDHB, OXA1L, CS, UQCRFS1, NNT, SORD, MRPL35, MRPS24, MT-CO2, MCCC2, PTPMT1, NDUFS8, MUL1, ACO2, PPA2, PGAM5, GFM1, GNPAT, NDUFA10, MSRB2, HDHD5, MRPS28, CBR4, QRSL1, TIMM10B, HSD17B10, TXN2, DMAC2L, TRIT1, MTFP1, OPA1, CNP, IDH2, AIFM1, PHB2, ABHD10, NDUFB5, MDH2, MRPL39, BAD, SDHAF2, COX20, MRPL22, SURF1, RMND1, MRPL55, ME2, ACAT1, ATP5PD, FDXR, EARS2, FLAD1, ETFDH, PARP1, MRPL47, WARS2, SLC25A6, DMAC2, SLIRP, TIMM17B, TFB2M, NDUFV2, HK1, METTL17, FADS1, MYO19, FASTKD2, TMEM223, MTX3, CDS2, COX17, COX5A, PCCA, PAM16, MFF, SPG7, MIPEP, MRPL53, FASTKD4, TTC19, MYG1, MCEE, UNG, TRMT61B, MRPL43, CHCHD4, IDH3G, SLC25A11, ARG1, TST, ERAL1, SLC25A18, IARS2, CLPX, CPT2, KIF1B, NLN, HACD3, ACADVL, TOMM34, CLIC4, TIMM21, DNAJC15, LYRM7, GSTP1, PGS1, HCCS, ALDH1L2, MTHFD2, ABCB10, TMEM65, NDUFB11, IDH3B, PRORP, MRPL14, NDUFAF6, MECR, BCAT2, PNPT1, LACTB, BDH1, SDHA, CYP1B1, PCK2, MIX23, MRPS7, HMGCL, ECI2, DHX30, PRDX3, MGST1, MIMS1, MRPL10, COA1, MIMS2, PDZD8, ATP5IF1, MMUT, VDAC1, TRNT1, GLRX2, NDUFB7, COX4I1, GDAP1, PARS2, PPIF, PDPR, AASS, TIMM50, CARS2, AURKAIP1, AFG2A, OPA3, MRPL57, MTERF4, MRPL49, NDUFA13, PDK1, FDX1, ARAF, GLRX5, OXCT1, MRPL17, MRPS15, AK3, MRPL18, NFS1, MSRB3, MRPL11, MTFR1L, ALDH5A1, HSP90AB1, TIMM17A, CKMT1B, RHOT2, COQ8B, SUPV3L1, PMPCA, AK4, MTIF2, MGME1, CPS1, UQCRC2, MRPL46, MRPL12, MRPS34, RAB29, COQ8A, DDX28, VWA8, OXNAD1, NDUFV1, GJA1, ENDOG, NDUFS6, BPHL, MRPL28, COX16, TRAP1, ATAD3A, BAX, MRPS9

Column: mmc4.xlsx-pellet_abundance-Name
Caption: Supplemental Table S3
Genes (591): TFB2M, MRPL3, ALDH18A1, FDX1, COXFA4, ECH1, AK3, CDS2, NDUFAF4, TIMM21, CHCHD2, MTFR1L, SLC25A40, MRPL17, NUBPL, TMEM223, UQCRC1, AIFM2, PARP1, SDHA, ASS1, MTCH2, COASY, FASTKD4, FIS1, ARG1, ACSL4, MRPL39, ARMCX3, ACSL3, RPUSD3, SLC35F6, RHOT1, PCK2, CPT1A, PPL, FASTKD3, CLIC1, COQ7, NDUFS4, FECH, MRPL40, DEGS1, DMAC2, TOMM40, MRM1, MUL1, ATP5ME, TIMM50, ACAT1, MRRF, PARK7, BPHL, MTO1, YARS2, RPS3, MCU, NIPSNAP2, MTX2, OXA1L, RMND1, SURF1, CYC1, PDK1, NME1, YWHAH, MRPL16, MIX23, ECHS1, SLC25A19, OGDH, EFHD1, DHODH, SLC44A1, MRPL41, MCUR1, MTRF1, PAM16, MRPL4, METTL17, EARS2, DNAJA3, COX20, TXN2, HSD17B10, MTX1, POLDIP2, NFU1, DNAJC11, PRORP, CLYBL, FADS1, MRPL45, CLIC4, MRPL43, NLN, MFN1, ACAD10, JTB, GHITM, L2HGDH, CAT, GRSF1, DHX30, DHFR, ALDH1L2, COQ8B, VDAC3, PYCR1, GRPEL1, YME1L1, MSRB3, MRPL48, ATP5PO, TIMM23B, RTN4IP1, MRPL24, UQCC2, MCUB, DUT, TMEM14C, MRPL57, GLUD1, TGM2, CS, SFXN1, HSP90AB1, NRDC, GATB, MECR, VDAC1, AARS2, CPS1, FASTKD2, SUPV3L1, GPD2, HK2, BAD, MTHFD2, SAMM50, PDHB, MICU2, MPST, ABHD10, MTX3, MRPL54, NNT, HK1, MRPL2, SLC25A18, ACADVL, HTRA2, DECR1, ATP5MK, NDUFB10, C1QBP, GCSH, STOML2, SLC25A15, NDUFA10, HIBCH, MRPL15, FLVCR1, BCL2L1, MARCHF5, MAOA, CLPP, FDXR, CLPB, PRDX5, TRNT1, TRMT5, CKMT1B, MARS2, MCCC2, DMAC2L, GLRX2, DLAT, CISD3, PDHX, VAT1, SYNJ2BP, TOMM22, FXN, CHCHD1, HIP1R, ADPRS, UQCRHL, MT-CO2, ATP5MG, AK2, SLIRP, TOMM34, MRPL28, MRPL47, MAIP1, PMPCA, ATP2A1, CYB5R1, MTARC1, MRPS28, HCCS, FASTKD1, OXSM, POLG, COQ9, OPA1, MRPL58, OAT, COX16, EMC8, VDAC2, BAX, NARS2, MRPS22, ACO2, CDK5RAP1, COA7, TFAM, TRIT1, PCCB, PDZD8, NDUFA13, PRDX3, SQOR, COQ3, AUH, AGK, ATAD3B, DNAJC15, HAX1, UQCRC2, AIFM1, BCL2L13, PNPT1, PYCR2, NUDT9, MFN2, MRPL30, BCAT2, ACSL1, NDUFAF6, PDPR, PDE12, ATP5PB, SUCLA2, COX6C, CHCHD4, NDUFB6, TIMM23, SLC25A5, TMEM126B, RARS2, HSCB, PDHA1, ECHDC1, MRPL20, GK, ACADSB, TRMU, MTFR1, ABHD11, MRM2, AURKAIP1, RMDN3, MRPL9, TMLHE, NUDT19, PCCA, HARS2, RPUSD4, MTG1, NDUFV1, MIPEP, LACTB, TOMM20, KARS1, DAP3, NDUFB7, DNAJC30, MIMS1, RAB29, CHCHD3, GFM1, MTCH1, MRPS34, UQCRFS1, MRPS31, ACACB, TMEM70, TRUB2, SLC25A10, UQCRQ, PDP1, RAB11FIP5, SLC25A22, OXCT1, BRI3BP, MRPL49, NDUFAF7, MRPL46, MRPS18A, HADH, RHOT2, SCP2, VWA8, TMEM65, TYMS, CYP1B1, APEX1, EXOG, PARS2, SCO2, BDH1, MRPL35, TIMM13, MRPS33, GJA1, FH, NDUFS6, GDAP1, LIG3, AGMAT, ACOT2, ECI2, TWNK, FAHD1, SCO1, IARS2, MRPL12, NSUN4, MRPS15, COQ5, DHTKD1, MRPS23, MCAT, LYRM7, SLC25A6, UNG, FOXRED1, MSRB2, ACAD9, TARS2, TXNRD2, XPNPEP3, ABCB7, SORD, IDH3B, FKBP8, IDH3A, MTERF4, QRSL1, PGS1, TRMT61B, PGAM5, DLST, ABCB6, HACD3, GLOD4, NFS1, MRPL38, MRPL37, TMEM126A, DNAJA1, LRPPRC, NADK2, MRPS26, HSPE1, FUNDC2, FLAD1, TIMM22, NDUFS7, NDUFA8, UQCC1, ABHD6, WARS2, COA6, ACSF2, TUFM, HMGCL, MRPL14, HADHA, COQ8A, NDUFA5, RAB32, KIF1B, AMACR, ATP5IF1, ABCE1, HDHD5, PTPMT1, COQ6, ATP5PD, PPOX, MRPL55, MTERF3, COX5A, MRPS12, NDUFAF5, AK4, ETFB, GLUD2, NDUFS1, MRPS9, MRPL21, FAM162A, MRPL44, MRPL27, SUCLG2, MMUT, ACAA2, PMPCB, ERAL1, MRPL42, MRPL50, OXNAD1, PHB1, MRPL22, IVD, ALDH5A1, OPA3, MRPL1, MRPS6, RDH13, ISCU, FKBP4, NDUFA12, CNP, ME3, NDUFS3, HSDL1, CISD1, FDX2, NOA1, PHB2, CLPX, GRPEL2, PTRH2, TIMM44, MRPS21, AFG3L2, PTCD2, REXO2, ALDH2, HINT2, MRPS27, MTRES1, MCEE, TIMM17A, PTCD1, ACOT9, MRPL13, DNAJC19, TIMM10B, COA3, GSTP1, DDX28, NDUFAF1, LETM1, NDUFB5, SOD2, THEM4, PUS1, NDUFA9, ENDOG, CYCS, TFB1M, NDUFS8, AASS, NDUFA7, DIABLO, MRPL10, SFXN3, SPG7, NDUFB3, GCDH, BCKDK, LACTB2, SLC25A11, SLC27A3, NDUFAF2, NDUFB11, PPA2, AFG2A, POLRMT, MRPS2, NDUFB4, ME2, MTIF2, TTC19, PITRM1, DDAH2, UQCRB, MMAB, HIBADH, ELAC2, DHX29, MRPS30, ACADS, CBR4, MRPL19, MRPS35, COX15, ATPAF1, KGD4, MPC2, TAMM41, MRPS25, CPOX, AKAP1, IDH1, MRPL11, PNPLA4, MGME1, IDH3G, ACSF3, COX5B, SLC25A24, ETHE1, MFF, LONP1, UQCRH, MICU1, MRPL53, TST, SARS2, DLD, STING1, MRPS18B, MIMS2, TRAP1, SDHB, TIMM29, COX4I1, NDUFS5, OSGEPL1, GNPAT, MRPS17, MGST1, SGK1, MRPS24, ALDH6A1, PPIF, NDUFV2, TSFM, MYG1, ARAF, DDX3X, MRPL18, CPT2, MRPS7, NDUFB9, ETFDH, OGDHL, KANK2, MDH2, SHMT2, IDH2, SLC25A13, CARS2, MRPS16, TEFM, GCAT, ATAD3A, HAGH, MTFP1, MCCC1, LARS2, TIMM17B, NDUFS2, MRPS11, CMC1, SFXN4, MRM3, MTFMT, NDUFB8, ECSIT, MRPS5, CYB5B, MYO19, COA1, MTPAP, VARS2, ECHDC3, GOT2, PDK3, ETFA, DARS2, RNF5, SDHAF2, TACO1

Column: mmc5.xlsx-aggr_factor-Name
Caption: Supplemental Table S4
Genes (520): VAT1, FDX1, PHB1, SLC27A3, PCCA, SLC25A24, RTN4IP1, NDUFB5, SAMM50, FECH, ATP5PB, IVD, ALDH1L2, GJA1, SQOR, MRPL14, MGST1, SUCLG2, GSTP1, HIBADH, DIABLO, KANK2, MMAB, SLC25A6, MARCHF5, SURF1, PDHA1, NDUFV2, CLIC4, ARMCX3, MRPS11, TEFM, BAX, MRPL49, LACTB, HADH, MRPL28, ATP5MG, RHOT1, TOMM34, MUL1, PTCD2, ALDH2, MCEE, MTCH1, MRPL45, DNAJA1, TMEM126B, CS, CPOX, ACACB, MRPL27, NME1, SFXN3, MRPS12, LIG3, MAIP1, TFB2M, APEX1, MPST, YARS2, OGDH, MRPL43, OGDHL, ERAL1, MIMS2, COX5B, MRPL57, MCAT, AFG2A, NDUFS4, YWHAH, MIPEP, NDUFAF2, RAB29, PDP1, MRPS17, CISD1, PARK7, PYCR1, RPUSD4, ACAD9, MRPS7, MTO1, CISD3, COQ3, LRPPRC, FLVCR1, SCP2, LONP1, MIMS1, FUNDC2, MRPL22, FADS1, RPUSD3, ACADVL, COASY, CLIC1, MRPL17, PNPLA4, MTHFD2, SCO1, MRPL53, BRI3BP, PDK3, HSD17B10, NDUFA7, CYB5R1, NDUFS5, MRPS30, FASTKD2, IDH3B, NDUFS3, AFG3L2, DDAH2, AK3, SLC25A15, FKBP8, MRPL12, NDUFAF1, ACSL1, NDUFA9, OXCT1, PDHB, TIMM17A, UQCRB, TSFM, NARS2, ATAD3A, AK4, TRMT61B, MRPL54, SLIRP, ASS1, UQCRQ, NDUFA13, TRMU, MRPL21, SUPV3L1, NDUFS8, PPOX, LARS2, COX20, ACOT9, SUCLA2, GOT2, ETFDH, NDUFS1, ATP2A1, TXNRD2, NDUFA8, UQCRFS1, FXN, AKAP1, OAT, TUFM, WARS2, PAM16, GFM1, MRPS6, MRPL4, MYO19, PTPMT1, MRPL46, PMPCA, MRPS18B, C1QBP, CARS2, MRPL13, SFXN1, PPL, MFN1, THEM4, UNG, PDZD8, TRNT1, MSRB2, TIMM17B, ATP5IF1, MCCC1, MRPL58, MYG1, TIMM29, COA6, CHCHD3, PGAM5, NDUFB3, ACSF2, ATP5MK, ABCE1, MECR, MARS2, MRPS24, NFU1, MRPL9, ACAA2, COX5A, NDUFA10, TFB1M, JTB, DNAJA3, UQCRHL, CHCHD1, COA3, PPA2, AIFM2, TACO1, MFF, MRPS2, VWA8, MTPAP, MTERF3, MCCC2, TRIT1, RMND1, MRPS16, NDUFV1, MMUT, ATAD3B, NDUFB6, MDH2, ACSL4, AK2, COA7, COA1, MGME1, ELAC2, MRPL1, FAM162A, RNF5, VDAC2, POLDIP2, CDK5RAP1, HTRA2, OPA3, FH, GCAT, NUBPL, MRPL40, POLRMT, MRRF, MTFP1, FAHD1, MTX3, PUS1, CYCS, HSDL1, NUDT19, NNT, DDX28, PARP1, DHFR, NSUN4, CNP, ACAT1, NUDT9, HDHD5, TST, MRPS33, NDUFB11, BCL2L1, CAT, SLC25A13, GCSH, GLUD1, LACTB2, MRPL2, CPS1, PYCR2, HSP90AB1, GCDH, ATP5PO, NDUFB10, MRPL41, CLPX, DARS2, GRPEL2, MRPL11, TIMM22, TIMM44, COQ9, NDUFA12, NDUFAF4, EMC8, LETM1, TIMM13, TMEM70, MTX1, RHOT2, DAP3, HCCS, VARS2, PDHX, PRORP, MICU1, NDUFS6, FOXRED1, ETFA, GRPEL1, PNPT1, TOMM40, AURKAIP1, ME2, MRPL16, CYC1, COXFA4, DUT, STOML2, MRPL38, COQ8A, HAX1, GLUD2, DECR1, MRPL15, COX4I1, MRPS18A, SDHA, SLC25A18, HARS2, ALDH6A1, ETHE1, MRPS34, EARS2, MRPL37, EFHD1, NIPSNAP2, MRPS15, TRMT5, DEGS1, UQCC1, MRPS21, UQCC2, MTRF1, COX15, CPT1A, IARS2, VDAC3, MRPS27, L2HGDH, DLST, HIBCH, TARS2, TYMS, ABCB7, PCCB, DNAJC11, MTERF4, CLPB, NLN, HAGH, NDUFB8, CMC1, MRPS9, KARS1, SARS2, ACAD10, NADK2, UQCRC1, HMGCL, BCAT2, OXSM, DNAJC30, KGD4, NDUFS2, MRPS23, SOD2, MRPL55, DNAJC19, MRPL24, MTX2, SCO2, DHX29, CPT2, MIX23, HADHA, TFAM, TIMM50, FDXR, GDAP1, HINT2, CLPP, MAOA, MRPS22, DLAT, YME1L1, DNAJC15, MRPL44, MRPS5, GRSF1, RARS2, ECI2, FKBP4, AUH, ETFB, SLC25A11, SLC25A5, NDUFB9, TAMM41, HACD3, NOA1, CHCHD4, PITRM1, PRDX5, PCK2, PDE12, ECHDC1, COX6C, QRSL1, HSPE1, TMLHE, NDUFB4, ABHD10, DLD, ACSF3, ABCB6, MRPS28, MRPL42, COQ8B, GPD2, OPA1, MICU2, VDAC1, SLC25A22, DHTKD1, METTL17, COQ6, NDUFA5, MRPS26, DHODH, COQ5, ECHDC3, TMEM126A, PMPCB, PHB2, MCU, MRM3, HK1, PTRH2, MRPL47, MPC2, MRPL35, MRPL18, AGK, MTFR1L, TIMM21, MRPL3, MRPL20, MFN2, MRPS25, PTCD1, OXA1L, ECHS1, PRDX3, IDH3G, MRPS31, LYRM7, PDPR, ISCU, TIMM23B, MRPS35, ACO2, EXOG, MRPL48, NDUFB7, MCUR1, BCKDK, GHITM, PPIF, TGM2, RPS3, DDX3X, STING1, TRUB2, NFS1, FASTKD4, TRAP1, DHX30, MRPL39, ACSL3, SLC25A19, TWNK, KIF1B, MRPL19, MT-CO2, SLC25A10, XPNPEP3, REXO2, ATP5ME, MTCH2, MRPL50, AIFM1, MTIF2, AARS2, MTG1, NDUFS7, AASS, RMDN3, TMEM65, TIMM23, IDH1, DMAC2, FIS1, RAB32, IDH3A, SLC44A1, UQCRC2, RDH13, ALDH18A1, ATP5PD, SORD, HIP1R, ECH1, SHMT2, UQCRH, IDH2, CLYBL, MRPL10, MRM1, TOMM22, SDHB

Column: mmc3.xlsx-total_abundance-Name
Caption: Supplemental Table S2
Genes (592): ATP2A1, UNG, PUS1, NRDC, METTL17, MRPL35, COX5A, ACSL3, CISD1, DNAJC30, LRPPRC, PARP1, FASTKD4, NDUFA13, COA6, IDH3B, CLPX, SOD2, MIPEP, COX4I1, ATAD3B, MRPL21, SDHB, COQ3, MTO1, MTX2, GLRX2, ABHD10, COQ8B, MTFR1, ALDH1L2, TIMM50, TAMM41, COX5B, SUPV3L1, TYMS, TIMM22, AFG3L2, LONP1, DIABLO, OGDH, BCAT2, PDPR, ACSF3, POLRMT, COQ5, UQCRQ, AGMAT, SFXN3, PCCB, MRPS12, AIFM2, COX15, KIF1B, UQCRH, SLC25A13, PCCA, STOML2, CARS2, PRORP, COQ9, MTCH1, YME1L1, ISCU, GJA1, SLC27A3, CS, TMEM70, TUFM, GLOD4, TIMM21, PPA2, HAGH, CHCHD1, DHX29, COQ8A, HSDL1, NSUN4, DHTKD1, MRRF, HARS2, HSP90AB1, NDUFA8, CKMT1B, MRPL55, GRPEL1, SPG7, TEFM, COQ6, HSPE1, TMEM65, CLIC4, RDH13, DDAH2, AK3, IDH1, SHMT2, ETFB, NDUFAF2, CYCS, CPS1, CLPP, ATP5PB, PTPMT1, MECR, SLC25A11, ACAD10, DMAC2L, MRPS34, THEM4, SARS2, TOMM22, MRPS25, MTG1, PTRH2, GATB, OAT, TIMM29, OXNAD1, GCSH, ETHE1, CISD3, MRPL20, DEGS1, OXSM, CHCHD3, NDUFB7, ATPAF1, MRPS31, MGST1, MRPL14, OGDHL, IDH3A, MAIP1, PYCR1, TXN2, PAM16, NUDT19, PDP1, SFXN1, EXOG, TRMT5, HADH, HINT2, OXCT1, TIMMDC1, LARS2, NDUFS6, MRPS18B, CPT1A, TOMM34, SQOR, MRPL42, PGS1, DHX30, WARS2, COA1, MRPL57, MRPS30, CDK5RAP1, CLYBL, AK4, ACADSB, CNP, MRPL15, RNF5, ENDOG, BCKDK, FADS1, NDUFS2, PYCR2, ABHD6, SLC35F6, FASTKD3, SURF1, PHB1, MGME1, TARS2, NME1, NADK2, PDK3, GHITM, POLDIP2, SLC44A1, MRPL3, NDUFA10, ATP5MG, FH, MRPL4, TMEM126B, BRI3BP, C1QBP, ACOT9, MRPS28, MSRB3, BAX, CYC1, FKBP4, CHCHD4, CBR4, GLUD1, KANK2, ARMCX3, OSGEPL1, ACOT2, MRPL9, MTCH2, FXN, MSRB2, ETFA, FUNDC2, MRPL13, MRPS11, MRPL30, TOMM40, MRPS22, SCO1, UQCC2, NDUFB6, ACSL1, MFF, SLC25A10, PLSCR3, NUBPL, TMEM223, MFN1, HMGCL, SLIRP, GPD2, GCAT, ABHD11, PMPCB, OXA1L, TRAP1, AKAP1, IVD, HAX1, ABCB7, MTPAP, MRPL49, POLG, NDUFA12, MTFMT, RPS3, AMACR, LACTB2, COX16, JTB, BCL2L1, SLC25A40, ECHDC1, MARS2, TIMM13, MIMS1, PTCD1, TFAM, TRIT1, SLC25A18, MCUR1, MRPS16, HADHA, COX17, MRPS7, COA7, ATP5MK, NDUFS5, BCL2L13, MRPS27, TIMM10B, UQCRB, ATP5ME, PDZD8, MRPS23, TWNK, MMAB, SORD, HIBCH, NDUFB10, COXFA4, LIG3, QRSL1, ABCB10, PDHX, PPOX, UQCRC2, MRPL28, MCCC1, NDUFV1, ALDH6A1, NDUFB5, MT-CO2, HCCS, MRPL53, CLIC1, VWA8, REXO2, ERAL1, MRPS21, SLC25A6, MCUB, GDAP1, MUL1, CHCHD2, NDUFB11, BAD, HIP1R, LACTB, MTFP1, DNAJA3, ACACB, TMLHE, TRMT61B, UQCRFS1, UQCC1, MRPL54, ETFDH, MRM3, ACAD9, RAB32, NDUFAF7, HSD17B10, TIMM17B, NDUFA5, CAT, RMDN3, CYB5B, PITRM1, MRPL38, TGM2, MIMS2, MRPS24, ECSIT, PRDX3, NDUFS3, MRPL48, ATP5PD, GRSF1, TFB1M, ATP5IF1, MICU1, RTN4IP1, ACSL4, PARS2, TSFM, NDUFB8, AGK, MPST, MTX3, MRPS26, PDK1, TOMM20, DLAT, COA3, RHOT1, RPUSD3, TST, PDE12, IDH3G, MRPL22, GFM1, RAB11FIP5, HSCB, GCDH, OPA3, ACADVL, YARS2, MRPL50, PPIF, MRPL27, HK1, GLRX5, TIMM17A, RAB29, MRPL58, MRPS9, NDUFA9, ADPRS, APEX1, MAOA, SGK1, BPHL, FKBP8, TRUB2, MFN2, FDXR, AK2, MCCC2, DLD, SDHAF2, FDX2, MCEE, DDX3X, L2HGDH, TACO1, ALDH18A1, VDAC1, MRPL10, SFXN4, SUCLG2, NLN, SLC25A19, DLST, MRM2, AIFM1, VARS2, ECHS1, MRPL2, TFB2M, ALDH2, ARG1, ATAD3A, MALSU1, COX20, CPT2, STING1, HDHD5, NDUFS4, COASY, RPUSD4, MTHFD2, NDUFA7, MRPS17, SLC25A22, IDH2, MRPL39, MRPL43, NDUFV2, SUCLA2, TIMM44, FAM162A, MRPL19, MRPS35, GNPAT, RMND1, SDHA, NDUFS8, MRPL17, LYRM7, MRPS18A, YWHAH, NNT, MICU2, FAHD1, TTC19, PTCD2, DNAJA1, ELAC2, LETM1, UQCRHL, VAT1, DNAJC15, NDUFS1, MTIF2, AUH, MDH2, COX6C, TMEM126A, PNPT1, TIMM23, FIS1, PARK7, EARS2, MRPL40, MRPL12, SLC25A24, NARS2, MIX23, OPA1, CLPB, MMUT, DHFR, MRPS5, NDUFAF6, MRPL46, MRM1, MTERF3, PNPLA4, CYP1B1, MRPL44, MRPS33, DAP3, MRPL1, ATP5PO, MRPS15, NOA1, ARAF, FLAD1, GSTP1, NDUFAF4, PGAM5, DNAJC11, AASS, DHODH, PHB2, NDUFB3, CPOX, PRDX5, EMC8, NFS1, DUT, HACD3, MRPS2, MTFR1L, MTERF4, TXNRD2, AARS2, MRPL37, ABCE1, AFG2A, ECHDC3, DMAC2, DARS2, ACO2, MTX1, MRPS6, BDH1, EFHD1, CMC1, ACSF2, MCAT, HTRA2, HIBADH, NDUFAF1, COQ7, FOXRED1, ME3, RARS2, SCP2, RHOT2, SLC25A15, MYG1, UQCRC1, MCU, GOT2, PCK2, FLVCR1, KGD4, PMPCA, SCO2, XPNPEP3, MPC2, KARS1, VDAC3, CYB5R1, IARS2, GLUD2, NUDT9, ASS1, ACAA2, MRPL45, ECI2, TIMM23B, MRPL11, MRPL41, CDS2, FASTKD2, MRPL24, DECR1, ACAT1, FDX1, ME2, ABCB6, SAMM50, ALDH5A1, VDAC2, MTRES1, MRPL16, TRMU, MRPL18, MYO19, AURKAIP1, DDX28, DNAJC19, NDUFS7, PDHB, PPL, MTRF1, SLC25A5, MARCHF5, NDUFB4, SYNJ2BP, NFU1, PDHA1, NDUFB9, MTARC1, GK, FECH, TRNT1, GRPEL2, ECH1, MRPL47, NIPSNAP2
